Paper: PMC6129012
Source: Rummagene, which extracts columns of genes from supplementary tables. Genes are given as human symbols even where the study used another organism, and not in the table's order.

Column: v1.xml-Table_1-Symbol
Genes (16): TLR4 F5 MTHFR TLR2 F7 TLR1 IL6 IL13 IL10 F2 IL1RN MBL2 SERPINB2 CRP SERPINE1 IL6R

Column: v1.xml-Table_3-Gene
Genes (6): IL6R SERPINE1 F7 NOS3 TLR4 MBL2
